Paper: PMC6514080
Gene lists read by software from the paper's tables and supplementary files (Rummagene). Names were converted to human gene symbols, whatever the organism studied; row order is not kept.

Column: 439_2018_1965_MOESM1_ESM.docx-0-Gene_name
Caption: Supplementary material 1 (DOCX 2496 KB)
Genes (34): ADGRV1 DIAPH1 DIAPH3 DSPP EDN3 EDNRB ELMOD3 EPS8 ESPN ESRRB EYA1 EYA4 FGF3 FOXI1 GIPC3 GJB2 GJB3 GJB6 GPSM2 GRHL2 GRXCR1 GRXCR2 HARS1 HARS2 HGF HOMER2 HSD17B4 ILDR1 KARS1 KCNE1 KCNJ10 KCNQ1 KCNQ4 RIPOR2

Column: 439_2018_1965_MOESM1_ESM.docx-0-Gene_name_1
Caption: Supplementary material 1 (DOCX 2496 KB)
Genes (31): KITLG LARS2 LHFPL5 LOXHD1 LRTOMT MARVELD2 MCM2 MITF MSRB3 MYH14 MYH9 MYO15A MYO3A MYO6 MYO7A NARS2 NLRP3 OPA1 OSBPL2 OTOA OTOF OTOG OTOGL P2RX2 PAX3 PCDH15 PDZD7 PET100 PNPT1 POU3F4 POU4F3

Column: 439_2018_1965_MOESM1_ESM.docx-0-Gene_name_2
Caption: Supplementary material 1 (DOCX 2496 KB)
Genes (33): PRPS1 PTPRQ RDX S1PR2 SERPINB6 SIX1 SIX5 SLC17A8 SLC26A4 SLC26A5 SLC33A1 SLITRK6 SMPX SNAI2 SOX10 STRC SYNE4 TBC1D24 TECTA TIMM8A TJP2 TMC1 TMEM132E TMIE TMPRSS3 TNC TPRN TRIOBP TSPEAR TYR USH1C USH1G USH2A

Column: 439_2018_1965_MOESM1_ESM.docx-1-Gene_name
Caption: Supplementary material 1 (DOCX 2496 KB)
Genes (9): DNM1 GJB2 IRF6 MYO6 MYO7A PTGER1 SLC17A8 SLC26A5 WFS1
